Paper: PMC11883234
Source: Rummagene, which extracts columns of genes from supplementary tables. Genes are given as human symbols even where the study used another organism, and not in the table's order.

Column: cdr-8-10.nxml-Table_3-Abbreviation
Genes (103): UHRF1, NTRK1, CTLA4, POSTN, FOXM1, CX3CL1, MT-CO2, TPX2, MYB, DAB2, CTNNB1, FASN, CCL20, LRG1, CD274, TKT, STAT3, VEGFA, SLAMF7, MMRN1, HYCC1, DOCK2, LGALS3BP, TP53, APOC1, CS, LAPTM4B, KAT2B, MISP, COPS5, USP16, STUB1, PDGFRB, ZEB2, SOX18, CXCR5, CXCL12, PLVAP, CXCL9, KDR, GCDH, CCR6, CXCL10, FAP, SLC2A1, CCL22, CRKL, CSF1, ZFP64, QPCT, ALDOC, FOLR2, NAMPT, GDF15, PRMT2, ADAM17, MMP9, GOLM1, CXCL5, CXCR2, ALK, HK1, CXCL1, HMGB1, CCAR1, GPC3, TREM1, STIM1, SRSF10, IQGAP1, IDO1, IL6, SULT2B1, SQLE, CX3CR1, ZNF207, VSIR, SOX12, MID1, ALPL, SSH1, GZMB, CCL19, TREM2, CCR2, GNPTAB, SPP1, METTL3, CCR4, GSDMD, FOXP3, NOD1, CCL2, GRN, CXCR4, PRMT3, DGKG, ADM, LDHA, TIGIT, PGD, KLRK1, AGK
